Paper: PMC10599805 (part 8 of 18)
Gene lists read by software from the paper's tables and supplementary files (Rummagene). Names were converted to human gene symbols, whatever the organism studied; row order is not kept.

Column: res-133-791-s002.xlsx-Type_II_Myonuclei_Markers-PAD
Genes (1094): KBTBD2, ACTA1, PPCDC, ZEB1, VGLL4, ARHGAP18, CA3, ZIC1, LNPK, PLA2G4C, MYO5A, SGCB, ZNF827, EMC10, GPSM2, LAMA2, PSTPIP2, FRMD6, TTN, DNAAF9, TMEM108, ABCA10, TRAK1, ATRNL1, SMG1, SPIDR, HIPK3, PPARD, SGCD, COQ8A, EMC3, TPP2, RPS11, AHCYL2, TSPAN7, RAB30, TRIM55, ANGPT1, LIMCH1, SUGCT, CAPN3, CEP350, SLC38A4, C2CD5, UBE4B, JARID2, KLHL24, PDE11A, DGKD, TCF4, PTPRQ, RIPOR2, IGFBP5, STRADB, GFOD1, RCSD1, CFLAR, PXDNL, RNF213, TBC1D23, ACADL, SLC25A36, PPARGC1A, BMPR1A, SLC44A1, AHNAK, ZDHHC14, PTPN3, DTNA, CPEB3, APOBEC2, FTH1, TMEM178B, IL1RAPL1, ELP2, KAT2B, DDI2, RNF157, NPIPB5, TBC1D8, BEST3, MEGF10, KLF13, CD38, ASCC1, DDX60L, RHOBTB3, PHYHIPL, CFAP61, ACSS2, SEMA4D, PPTC7, ZC3H7A, HDDC2, MYOZ1, PGP, ANKRD33B, MICAL2, LMCD1, C1orf21, HCN1, TEAD1, MTURN, MKNK2, UVRAG, ABCC9, MYBPC1, PAIP2B, ADPRHL1, AGPAT3, GHR, KIAA1328, FLNC, LIMA1, TBC1D1, MYH3, ASB4, IL12RB2, GARRE1, PCGF5, SEPSECS, GPR157, CDC42EP3, CTSC, GGT7, PHYH, GLG1, GOT1, HSPB1, UGP2, MGST3, MT-CO2, STEAP1B, CAMTA1, CALM2, FOXP1, UBE4A, ETS2, ERBB4, PCSK5, SYNE2, RAB2A, CALCOCO1, SH3RF2, MROH7, BRD9, MYH11, NEDD1, CDH20, CHST15, STRIP2, NFAT5, FBXO32, IRS1, HSPBAP1, GALNTL6, SYNE1, FAM13A, TSC22D3, MTSS1, AUTS2, PKIA, HADHA, TMPRSS5, ACVR1, RPL10, SCN1B, NEK7, FAM13C, HADH, ANKRD13A, G0S2, GRIK2, RPS18, RPS6KA3, PKM, FOXO3, SPG21, SEMA6A, ADAMTS17, JPH1, ANKRD12, LYPLAL1, TNRC6B, ARG2, NNT, NKAIN2, SLC25A4, ADAMTS19, OSBPL1A, CRIM1, ZNF385B, TCAP, TRIM63, TAS1R1, CPVL, PLCB1, LRP11, KANTR, PHKA1, SGPL1, DYRK2, CDK14, SLN, AFF1, ATCAY, PACRG, SEPTIN11, PLPP1, ITIH6, SAMHD1, AKAP9, ASB14, B4GALT5, C2CD3, KCNQ5, WDR19, NMRK1, MTMR14, CDC27, GTF2IRD1, TXLNB, ECM2, KCP, PDE7B, CHCHD3, GFM1, CRLF3, PPP3CA, MACF1, PGAM2, HSP90AA1, ADCY9, PIK3CB, SQSTM1, CDK19, SLC47A1, MT-CO1, C4orf54, PRRX1, ZNF638, RPS2, NEO1, KLF9, SDK1, FRK, PDZRN3, HDAC9, NEDD4L, PIK3CA, PRKAA2, DAAM2, RPS8, PAM, VPS8, OPTN, TMEM135, ADI1, CAMK2D, ZMIZ1, ZSWIM6, PPP2R3A, GRIP2, SPDYE21, ACOT11, PKD2L2, ANKRD28, PPP1R9A, TNNC2, EGF, LMOD2, FHIT, DAPK2, TTC7B, PLCL1, AK2, NPHP1, RTN4RL1, MT-ND3, PYGM, ATP2B2, FPGT, NXN, FBXW7, EGLN1, MPRIP, HIPK2, CCDC60, CAV3, RPL13, SLC4A5, STAT3, SORBS3, SPATS2, SOS2, NCAM1, MBNL2, PGM5, NRP1, ARL15, GSE1, PPARA, RICTOR, MRLN, SYNPO2, RPL23, MAP2K5, PHTF2, DENND2C, MYOM1, PDLIM5, ZNF569, HK1, USP11, SF3A3, YBX3, SESN1, VPS13A, AKT3, MYH2, TPM3, PPP1R3A, CORO6, CSRP3, COMMD10, PFKFB1, G3BP2, SLC49A4, DOCK10, ROS1, TPT1, ARMCX4, SLC12A2, PCMTD1, DENND2B, TTLL7, WNT9A, RPS13, AGTPBP1, NDUFAF6, CD36, ASAH1, MYBPC2, GAPDH, N4BP2L2, LRIG1, EFCAB13, PRKD3, SLIT2, DPH6, RPL21, MNAT1, BMERB1, DUSP1, STK17A, IGF1, CLIP4, PMP22, CCNC, SYPL2, SYTL3, VWA8, EPS15, SELENOP, CAP2, PRSS23, RHD, LRRC66, PRKAG2, FAR2, BLCAP, FBXL20, MYH1, CMYA5, ACAT1, RHOBTB1, MBTD1, SLF2, MYL2, RPL31, NPAS3, MIA2, BNC2, TMLHE, WWOX, IGF1R, CRTC3, EGFR, ATP6V1F, FAM117B, AKAP13, PNPLA7, PLCE1, TNKS2, CEP170, ZNF608, DOCK5, BTRC, USP53, RPL41, USP24, CLIP1, RPLP1, TSPAN5, FBXL13, RPS16, EXT1, ADSS1, TRPM3, SLC16A9, LRRC8D, ACTN4, EXOC6, FRY, FEZ2, AAK1, TMEM67, SLC11A2, RASSF3, XIRP1, BCL2, MACO1, KLF12, SIRAL2, BTBD8, MYH7, SLC16A1, TMEM233, KHDRBS2, ABHD16A, ROBO1, NDUFB8, SHLD1, KCNMA1, TMEM38A, TNNC1, COQ10A, AUH, GPD2, TMEM184A, PRR16, SLC36A2, ADAM23, SPPL2A, ZDHHC21, DOCK4, PTPRK, PARD3B, PIGB, PDE4B, KALRN, CCN1, RPS12, SLC25A12, PUDP, SLC8A3, FOCAD, NFE2L1, SPATS2L, DGKG, VTI1B, PALMD, CASTOR2, EMG1, RPS15, COL4A5, LRRC2, UACA, GBE1, PDE4D, RAB11A, SCARB2, KLHL29, CREBRF, ZNF423, TRAK2, TSPAN8, RAPH1, ABHD2, ZNF462, JAZF1, PDE7A, SH3BGR, PLN, UBC, NFATC2, NAV3, MT1X, HEXIM1, B2M, NRIP1, FBP2, SLC22A3, ETFDH, HNRNPU, TFDP2, HIBADH, TENT5A, FLRT2, GPCPD1, HBP1, CISD1, CNRIP1, ARHGEF6, SGMS1, CKMT2, ZKSCAN8, KCND3, KDM5D, CCDC39, SEC31B, C10orf71, CSDE1, NR4A3, CDKAL1, NUPR1, CADM2, PLPP7, RIF1, GAS2, KCNS3, HSF2, RORA, TAMM41, TMEM65, FGD4, GCFC2, GDNF, SRGAP3, SYNJ2, LPL, LPP, TNNI1, GRIA4, MT-ND4, LRRC28, OTOGL, MAP3K20, COX7A1, EEF2K, AMPD3, STIM1, KCNN2, RNF217, AMY2B, CEP128, RBL2, MT-ND5, NFATC1, FBXL17, PGM1, HSDL2, PZP, SPIRE1, GLCCI1, BARD1, ICA1L, STS, TSHZ1, FOXP2, TPK1, MAP3K2, PALLD, KDM6A, MED14, PYGO1, DDIT4, LRTM1, ANKRD2, HIVEP3, GRB10, DES, MYO18B, MYL1, UBE2R2, OMD, NBN, NIBAN1, ARHGAP44, XYLB, SSH2, RNPC3, RUNX1, OSBPL6, RBMS3, MTAP, AGBL1, PRKCE, CPED1, MAP3K7CL, SEMA3C, TNNI3K, MAP4K3, MYLK2, NEDD4, OGN, ACSL3, SH3D19, LPCAT3, PTEN, ANKRD1, MACROD2, MAST2, RPS24, TMTC1, COX20, LSMEM1, COX14, LRRC3B, CLTCL1, HSPB8, MYF6, H3-3B, WWTR1, CEP112, TBC1D4, USP13, ASPH, MAST4, ENOX1, MFHAS1, STRN3, SLIT3, TLN2, PPP3CC, ATP2A2, UBE2D1, GSTM2, MXI1, NT5DC3, HERC3, PPP1R3C, MAP3K14, MALT1, TPM2, ATP2A1, MBNL1, ANKAR, AGL, ABCC4, PBX1, LMTK2, CAB39, SEPTIN9, SYNM, SLC22A23, HOPX, CAVIN4, KLHL31, SCN9A, ASB5, MYL12A, WIPI1, RRAD, COXFA4, SMTNL1, SLC7A6OS, ATP1B4, TNNI2, NPIPB4, NR4A1, MTFR1, COLQ, PRKAG3, TMEM182, CSMD1, GAB1, PLIN5, CYREN, TPM1, ST3GAL3, XRRA1, SFMBT2, CKM, RPS25, ITGB3BP, DDX17, UBTD1, FILIP1, RPS6KA2, SH3RF3, CMSS1, CROT, MPP7, ANO5, GADL1, HOOK2, DEPTOR, EIF4EBP1, RNF146, IL3RA, HHATL, ELL2, RPS27, PTPRG, GLUL, NCOR2, VPS13C, MYOM3, RPL18A, SPTBN1, DYSF, HDAC4, TTC14, ESR1, ABCC1, RNF115, PPM1B, MAP2K6, UTY, WDPCP, NEB, HS3ST5, PSME4, BLTP1, DPF3, SLC12A6, ZYG11B, FHOD3, MBP, FILIP1L, MAP3K5, DIAPH1, ADCY2, MRPL19, PDE5A, PCDH9, TLE4, PRH1, SEPTIN1, NUBPL, ZNRF2, MEF2C, SH3BP5, WDR75, ARPP21, RGN, SLC19A2, TMOD1, SLC7A6, CCDC192, JUN, LPIN1, MYRIP, LDLRAD4, TPRG1, TERF2IP, ANKRD36, DRC8, ABRA, CD47, BTG2, CLIC5, MAMSTR, CPEB4, RFX3, DDAH1, NEMF, OSBPL7, BCKDHB, MAPRE2, USP25, UHMK1, SLC2A11, FDFT1, SGCG, ZRANB1, IQGAP1, ABCA5, CENPP, TRDN, PFKFB3, OARD1, NAP1L1, MUC20, TAF1D, ANKFY1, ASB18, CELF2, DPYD, PRKG1, TBL1XR1, PRKCQ, INTS4, LGR5, TNNT1, ESYT2, CMBL, PLCD4, HADHB, RPL13A, IGFN1, SH2D1B, CLASP2, ANO6, FXYD7, GREM2, TP63, MTMR1, PLEKHM3, FXR1, PLXDC2, KCNIP4, RPS27A, SON, MT-ND2, SCAI, DLG2, TBX15, FRAS1, ZMYND8, DHRSX, MT-CYB, TENM3, LRRC7, DCAF8, RBM20, LRP4, MYLK3, NEK10, MB, CACNA2D3, ACTN3, CECR2, KIAA0408, ASPA, TLE1, UNC13B, TRMT11, SGK1, RYR3, LMOD1, MT-CO3, CLMN, FBXO40, TMEM131L, RPS23, ZNF33B, COBL, SORBS1, DPP6, SCML1, EYA4, MTUS1, MEI4, ARHGAP42, PPP3R1, APPL1, SPTB, HOMER1, ADGRA3, EZH1, MT-ATP6, MOB3B, LRIT1, ANKRD10, CEP85L, AAMDC, MSS51, CREB5, FCHO2, TNIK, RALGAPA2, STAG3, ARHGAP28, GALNT11, HIBCH, LANCL1, ZNF680, RTTN, RETREG1, HMGB1, TMEM131, CRB1, TNNT3, RAMP1, SLC24A3, VSIG10, RAB40B, MYOT, FYB2, PBX3, MYO10, NRG2, BCL6, ENTREP1, ODF2L, RASAL2, PADI2, OVOL2, USP54, CALM1, COL4A3, STK33, BACH2, RAPGEF1, CAPN7, SOX13, YPEL3, KLHDC3, PRSS38, ENAH, ATP1B1, BICC1, TNS3, NUP107, PIK3R1, COL5A2, RSRP1, METTL15, NAMPT, STXBP4, FOXO1, ANK3, DIP2C, PPP1R27, PPP1R14C, RAB12, PAK1, DOCK3, PM20D2, RPL37A, ZC3H12C, SRL, HYCC1, CEBPD, ACVR2B, FMNL2, RFX7, FBXL4, ART1, MGST2, PCNT, EFCAB7, CAMKMT, BTBD1, KIAA1671, ACSS3, ZFAND5, MCU, COL28A1, BKGD, FAM184B, ITGA3, DNAH12, UBAP1L, USP9Y, PDLIM3, MANBA, ARL5A, ACTN2, NCALD, RASA4B, SRPK2, FNIP1, MLF1, ARID5B, RNF150, ZC3H6, TESK2, ATOSA, ORMDL1, PPP1R12B, RPL37, SNED1, COX6A2, GLIS3, EEPD1, DST, CCPG1, RAP1B, OSBPL8, USP6, AKAP19, MGME1, ZNF106, MDM2, PPDPFL, LIN52, ASB11, CHSY3, IMMP2L, SLC16A10, COPS5, ACSM5, ERBIN, KBTBD12, NCOA3, AOPEP, CIRSR, MYOM2, MYLK4, OSBPL9, GBX1, AHI1, PTP4A3, TXNIP, ZNF138, ANKS1B, GLRX, ARRB1, RNLS, ARHGAP6, CEP85, AMPD1, CACNB2, FOS, FHIP1A, TXNDC11, RPS6KA5, BMP2K, HECTD2, TULP4, EIF4G3, NPR3, CNTLN, PATJ, SPOCK1, CCDC91, TMEM245, MPV17L, RPL29, ACACB, CIMIP2B, NEXN, RPS28, MT-ND1, MLIP, PPP1R42, NIPSNAP2, PKDCC, GREB1L, GMPR, FAU, AMOTL1, ANK2, N4BP2L1, PLCL2, PDGFC, ABLIM2, EPHB1, KIF1B, RPL19, CIMAP1D, RC3H1, RPL30, AGMAT, SLC22A5, SIK2, ESRRG, MAGI1, THSD4, RCAN2, PDK4, SNTB1, FYCO1, UBE2G1, UNC13C, KIAA1217, TPD52L1, ALPK2, SMAD9, TTC28, ZNF521, RANBP9, ABCC5, MYL11, RB1CC1, NAALADL2, UCP3, EYA1, PLPP3, RIC1, DIAPH2, HYAL4, OTUD7B, MRPS9, TEAD4, CRK, PPM1K, RPL32, MPHOSPH8, JAK1, ASB15, HES1, CYFIP2, ABCB4, PPM1L, COPB2, ANKRD9, SLC22A31, ATP5MC2, TMEM38B, DDIT4L

Column: res-133-791-s002.xlsx-Type_II_Myonuclei_Markers-Unnamed_17
Genes (1089): NFATC1, FHIP1A, FBXL17, PIGB, FAM13C, RTN4RL1, ADAM23, MAMSTR, CAVIN4, CALM1, FOXO1, UBE4B, RASA4B, SPTBN1, ELL2, TENT5A, PLCL2, AAK1, NKAIN2, TTN, LRTM1, ATP2B2, TBC1D23, RNF146, ATP2A2, EFCAB13, UVRAG, HDDC2, PLCB1, MAP3K20, MTAP, DGKG, SMAD9, YPEL3, GRIP2, NEMF, TNNC2, TMPRSS5, PCMTD1, AHCYL2, SLC19A2, MICAL2, CHSY3, FYCO1, DDAH1, SOX13, MT-ND4, TXNIP, XIRP1, ARRB1, G3BP2, RPL18A, SLC16A10, UNC13B, TXLNB, PPM1K, ERBIN, CRTC3, MYH3, HDAC4, DPF3, ADGRA3, CCDC192, SLC25A36, CAV3, DGKD, CLMN, PTPN3, ZC3H6, ZRANB1, CAPN3, SEMA6A, TNNI1, ADPRHL1, TAMM41, TSPAN5, SYNM, WDR19, ANKRD13A, RPL37A, DTNA, ACACB, PGP, SPIRE1, KBTBD2, FHOD3, MYLK4, MGST3, MYRIP, ANKRD33B, ATP5MC2, RAPH1, ROBO1, ABCC5, NDUFB8, SLIT3, PGAM2, TSHZ1, ZMYND8, MT-CYB, JPH1, PLPP3, RNPC3, PIK3CA, TAF1D, PSME4, HK1, BLCAP, AKAP9, MACO1, UHMK1, RB1CC1, OGN, STK33, DENND2C, SLC44A1, CNRIP1, UBE4A, PTPRQ, RASAL2, SLC12A2, PFKFB1, FRAS1, RRAD, KHDRBS2, RPL13, PDE4D, PDLIM3, ZNF385B, PPM1B, ARG2, AFF1, PPARD, RPS23, FMNL2, HSP90AA1, HSPBAP1, CALM2, DEPTOR, LRRC7, METTL15, USP25, EMG1, ABCA10, MKNK2, FGD4, CA3, RNF217, FBP2, ACVR1, NUPR1, ARHGEF6, TTC14, RALGAPA2, CEP128, TPM2, ARL5A, HADHA, NFATC2, PPP1R12B, IMMP2L, AMPD1, OTOGL, ENAH, OSBPL8, PPP1R3A, LGR5, PRSS23, AGTPBP1, EMC10, GOT1, AKAP13, PRKAG2, COL5A2, ANGPT1, TMTC1, RHOBTB1, COQ8A, TLN2, TNS3, EYA4, ANK3, SPPL2A, RPL21, AUH, CEP350, MLF1, EZH1, GRIK2, MPV17L, RAP1B, KALRN, DHRSX, MFHAS1, PLCL1, FLRT2, CADM2, EPHB1, TCF4, WDPCP, MYH1, ENTREP1, RPL10, TSPAN8, TULP4, NCOR2, CDK19, CACNA2D3, MED14, TNIK, MUC20, HSPB8, TPM1, STIM1, TENM3, C2CD3, CAMKMT, TTLL7, ETS2, TPP2, GMPR, CASTOR2, MEI4, BNC2, ENOX1, ZEB1, CDC27, ADI1, TPM3, SEMA3C, PCGF5, ST3GAL3, MRPS9, H3-3B, ACSS2, DAPK2, LRRC66, TERF2IP, SDK1, EEF2K, CENPP, CEP85, PDE4B, ATP2A1, RPS18, AMY2B, ASB14, GREM2, PTP4A3, SIRAL2, ART1, SLF2, MT-CO2, HHATL, TRAK2, RPS2, PALMD, SFMBT2, APPL1, SQSTM1, TMEM131, NNT, GALNT11, JARID2, USP24, MB, SYNE1, VPS8, NCOA3, ADAMTS19, CRIM1, LSMEM1, SLC25A12, TSPAN7, NUBPL, USP9Y, DOCK10, HECTD2, KLHDC3, ABCC4, PTEN, SPOCK1, MTFR1, SGCG, SELENOP, PYGM, RHOBTB3, SLC8A3, FRMD6, COMMD10, ESR1, MIA2, AUTS2, SH3RF2, ZYG11B, HYAL4, HIVEP3, FNIP1, FPGT, HSPB1, MYO18B, FOXP1, PFKFB3, RNF115, RPL23, RPL30, ABHD16A, NEK10, CEP85L, HS3ST5, PKM, ITGB3BP, SLC25A4, FBXL13, GLCCI1, PLA2G4C, ARL15, SH3D19, SLC22A23, DOCK5, MGME1, SLN, CFLAR, RPS27, STS, TSC22D3, AKT3, WIPI1, AKAP19, FOCAD, RPS15, IL12RB2, DAAM2, NFAT5, RAPGEF1, PMP22, MBTD1, CALCOCO1, MSS51, PLPP7, CLTCL1, ASB5, MAP3K2, INTS4, PRR16, SPIDR, KLF13, CPEB4, PTPRG, ACADL, IGF1R, GBX1, ZC3H12C, SLC49A4, HIPK2, NAV3, MAP3K7CL, CREB5, CROT, USP53, ESYT2, MACROD2, SLC47A1, ORMDL1, PRKD3, ABHD2, TEAD4, RPS13, RFX7, PLIN5, TBL1XR1, OTUD7B, RAB40B, TBX15, COX6A2, ASB4, PTPRK, FXR1, DES, PACRG, COLQ, MCU, DIP2C, SGPL1, FAM117B, PNPLA7, FBXW7, TLE1, SLC38A4, ICA1L, BCKDHB, TAS1R1, MYLK3, FILIP1L, BKGD, VTI1B, PDLIM5, SLC11A2, CYREN, DOCK3, TRDN, NMRK1, TMOD1, RUNX1, RNF150, ESRRG, ZMIZ1, C1orf21, MRPL19, AGBL1, MYOZ1, ACSS3, CISD1, IL3RA, SLC36A2, CYFIP2, RNF157, TTC7B, OSBPL9, ANKRD2, WDR75, UBE2R2, ATP6V1F, RNF213, LPL, HNRNPU, RPL37, HSF2, DOCK4, CLIP4, NR4A1, ATP1B1, LPIN1, BMP2K, TNRC6B, PLN, CRB1, CDK14, ABCA5, GPD2, PCNT, DDX17, PDZRN3, MNAT1, MT-ND1, CPEB3, HEXIM1, RAB12, HADHB, TXNDC11, TNNI3K, SLIT2, LIMA1, PDE7B, ZC3H7A, GLIS3, TESK2, KLHL31, NRIP1, ZNF638, MEF2C, ANO6, UTY, ASPH, GGT7, CSMD1, PBX3, B4GALT5, N4BP2L2, IL1RAPL1, UGP2, SMG1, RPS27A, PDE7A, BICC1, LRIG1, TRMT11, TNNT3, LDLRAD4, CPVL, PPM1L, TRPM3, DNAH12, TTC28, MYOM1, SH2D1B, ACSM5, ETFDH, PIK3R1, GSE1, RPL31, ANKFY1, MYF6, NFE2L1, RPL32, SRPK2, GPR157, OSBPL6, RNLS, EMC3, FCHO2, SCAI, IGF1, HIBADH, VWA8, VSIG10, ARHGAP42, ABCB4, GLG1, TNNI2, TCAP, ACSL3, CLIP1, SCML1, KLHL29, CLIC5, SH3BP5, KIAA1328, PPP1R27, RPL29, ANKRD10, NEDD4, BCL6, ZDHHC14, RPL41, MAP2K5, PAK1, ADCY9, RANBP9, SPDYE21, ZNF138, KIF1B, HMGB1, ZNRF2, BLTP1, CAP2, IGFN1, MGST2, VGLL4, STRIP2, BARD1, ELP2, PPCDC, MBNL2, USP54, COX20, RBMS3, TPT1, CELF2, CCDC39, AOPEP, SESN1, RSRP1, CPED1, SLC7A6, ATP1B4, MT-ATP6, XRRA1, XYLB, RPS25, PPARGC1A, MAST2, TBC1D8, PLCE1, RPLP1, CCPG1, SH3BGR, NPIPB4, GAB1, CAMTA1, KLHL24, SEPTIN9, EYA1, CD47, KLF12, MYL2, DDIT4L, SON, PALLD, ANKAR, NAMPT, EPS15, SYNJ2, ATOSA, MYLK2, LYPLAL1, MEGF10, AHNAK, RIPOR2, TMEM38B, VPS13A, AGMAT, SGK1, UBE2D1, AAMDC, NPR3, SEC31B, OARD1, PLCD4, NT5DC3, COPS5, PCDH9, MYO5A, MAP4K3, LRRC3B, GCFC2, TMEM184A, ADCY2, COXFA4, CIRSR, NEK7, SLC16A9, CD36, ZFAND5, MPHOSPH8, ANO5, LPP, PAM, ARMCX4, FILIP1, RICTOR, TFDP2, GSTM2, PPARA, SLC22A5, SEPSECS, PARD3B, COL4A3, SORBS3, GHR, PDK4, MAGI1, NAP1L1, SUGCT, GTF2IRD1, EGF, ARHGAP18, KCP, RCSD1, BTG2, MPRIP, PBX1, CAPN7, PDGFC, TMEM182, TNNC1, CEP112, PPP1R14C, MTUS1, BCL2, KCNQ5, SHLD1, NPHP1, CDC42EP3, KCNIP4, KIAA1217, TNKS2, TMEM131L, ECM2, LRP11, ANKRD1, GLUL, LIN52, ABCC9, NEXN, PDE5A, EGLN1, PPP3CA, MYL11, PZP, ARPP21, SYPL2, MANBA, NEO1, UCP3, DDX60L, FLNC, DDIT4, ZSWIM6, BEST3, MYO10, PPTC7, CCN1, SF3A3, NRP1, CDH20, MYBPC2, TEAD1, G0S2, CIMAP1D, MOB3B, RPS8, C10orf71, ZNF827, NCAM1, KLF9, FHIT, PRKG1, ABLIM2, MYH2, CLASP2, MYL1, ACTN4, ABRA, PDE11A, MACF1, RPS6KA2, N4BP2L1, SNTB1, SLC22A3, NBN, GFOD1, ZNF569, CCDC91, ZKSCAN8, JUN, LNPK, CIMIP2B, RAB11A, UACA, STEAP1B, FOXO3, RIF1, FYB2, MYOT, ANKRD36, SLC24A3, CEBPD, FXYD7, LANCL1, MT-ND2, NCALD, LMOD2, DLG2, STRADB, HIBCH, RASSF3, ANKRD9, FBXO32, ARHGAP6, KCNN2, KANTR, MBP, DDI2, PPDPFL, BTBD8, EGFR, ASB15, GBE1, ROS1, SLC12A6, ANK2, PUDP, HCN1, CCNC, RPS12, DPH6, TP63, RORA, RAMP1, HBP1, MALT1, FAM184B, SYNPO2, PYGO1, DUSP1, NUP107, GRB10, RAB30, FEZ2, USP6, MT-CO3, CNTLN, CSRP3, SOS2, PPP2R3A, HADH, B2M, ZNF462, HES1, FBXL20, FAU, LIMCH1, VPS13C, OMD, SLC16A1, NEDD1, SGMS1, COL28A1, UBTD1, FAM13A, COPB2, PHYH, TMEM38A, AGL, FBXL4, CTSC, SLC7A6OS, GAPDH, PM20D2, ZNF521, SIK2, ARID5B, FRK, ACTN2, PLXDC2, EFCAB7, EXOC6, DPP6, DIAPH1, HERC3, CACNB2, KIAA1671, HIPK3, LAMA2, CMBL, PRKCQ, BMERB1, CAB39, NAALADL2, SCARB2, MT-ND5, MTMR1, MYOM2, SEPTIN1, MAP2K6, ARHGAP44, GAS2, SYTL3, CHST15, TRIM63, TLE4, WWOX, JAK1, MT-CO1, KCND3, ZIC1, LRRC28, ASAH1, MPP7, YBX3, UBAP1L, CRK, TPRG1, THSD4, SYNE2, C2CD5, CKM, PHYHIPL, AK2, USP13, ANKRD28, RPS11, LRP4, SORBS1, KIAA0408, RPS28, AMOTL1, JAZF1, TBC1D4, TMLHE, EEPD1, RFX3, PHTF2, HOMER1, NIBAN1, SCN9A, SAMHD1, MAST4, PRKAA2, ACTN3, ITIH6, MTSS1, GDNF, DIAPH2, SCN1B, SGCB, CRLF3, MT1X, MYOM3, DRC8, NEDD4L, RIC1, PSTPIP2, CSDE1, SEMA4D, ASPA, MBNL1, TMEM108, PPP3R1, AHI1, ZNF608, ZNF33B, CKMT2, CMYA5, NXN, C4orf54, TRAK1, ACVR2B, GRIA4, PPP3CC, KDM5D, BMPR1A, SGCD, SPTB, COX7A1, TMEM245, UBC, PRKAG3, OSBPL7, ABCC1, DCAF8, RPS16, PRRX1, PXDNL, RPL19, ANKS1B, AMPD3, MT-ND3, ALPK2, SMTNL1, SPATS2, SNED1, FRY, ADSS1, ACOT11, ERBB4, NIPSNAP2, MLIP, PRKCE, RPS24, CMSS1, ZNF106, FDFT1, SLC4A5, HOPX, IGFBP5, SEPTIN11, ASB18, RYR3, PPP1R42, PADI2, ACAT1, AGPAT3, SPG21, RBL2, PIK3CB, GARRE1, MYL12A, DYSF, TMEM135, FBXO40, KBTBD12, ANKRD12, PPP1R9A, COL4A5, MYBPC1, IQGAP1, STAG3, PAIP2B, MTURN, PHKA1, LPCAT3, BRD9, CAMK2D, ASCC1, MXI1, PGM5, FTH1, SSH2, MAP3K14, SRL, MAP3K5, LRRC8D, MRLN, TBC1D1, USP11, NEB, CORO6, ARHGAP28, LRRC2, PLEKHM3, DNAAF9, EIF4G3, DENND2B, KCNMA1, PKDCC, BTRC, RHD, ITGA3, PLPP1, GADL1, OSBPL1A, STRN3, KCNS3, TNNT1, HDAC9, CHCHD3, PATJ, NDUFAF6, UBE2G1, STXBP4, CECR2, GPCPD1, WWTR1, GLRX, ACTA1, LMOD1, BACH2, GALNTL6, EXT1, MAPRE2, PKIA, KAT2B, NR4A3, SPATS2L, ASB11, MDM2, CREBRF, RBM20, GREB1L, ATCAY, RPS6KA5, COX14, CEP170, CFAP61, TMEM65, TPK1, RC3H1, IRS1, RAB2A, PCSK5, SLC2A11, BTBD1, SRGAP3, CCDC60, ADAMTS17, TPD52L1, FOXP2, FAR2, LMTK2, PRSS38, DPYD, PGM1, ZDHHC21, PRH1, OVOL2, FOS, PPP1R3C, MROH7, GPSM2, COQ10A, UNC13C, RCAN2, MYH7, RGN, ATRNL1, NPIPB5, SH3RF3, EIF4EBP1, APOBEC2, PKD2L2, ZNF423, ODF2L, RETREG1, NRG2, HSDL2, CDKAL1, HOOK2, COBL, RPS6KA3, MTMR14, NPAS3, DYRK2, DST, RTTN, LMCD1, CD38, TRIM55, ZNF680, STAT3, TMEM178B, RPL13A, WNT9A, STK17A, OPTN, HYCC1, KDM6A, TMEM233

Column: res-133-791-s002.xlsx-Type_II_Myonuclei_Markers-non-PAD
Genes (996): ANKRD33B, BTBD9, MYH7, PPP1R14C, TENT5A, FRMD6, ADAM23, WDR75, PPP3CA, INTS12, TMEM135, MCU, SLC8A3, RORA, THRA, CIMIP2B, CCDC43, PAK1, MYO18B, HNRNPA2B1, MRRF, B4GALT5, FHIT, NQO2, AKAP6, DST, NPAS3, LRRN3, PHF3, MYH1, GREB1L, SH2D1B, HIPK4, RBM33, PMS1, MBTPS2, UQCRB, ACTN2, ANK2, MYL1, OSBPL6, SKIL, HOMER1, LNPK, RFTN1, PDE4D, CLK4, DIAPH2, ANKRD36C, ZNF385B, CDH20, DENND2C, LRRTM3, HSPB1, MYBPC2, ARMC8, MT-ND2, TTC31, SLC20A2, SHPK, COQ10A, TPT1, MED25, SAMD4A, PLCD4, ZNF493, ACAT1, EIF1AY, LANCL1, HSDL2, UBE2H, ABTB2, RRAD, SLC3A1, PGM5, ALPK2, PPP1R12B, TSPAN15, ASAH1, ESCO1, PTK2, G0S2, HS3ST5, CD36, NAV3, RPS6KA3, SPG21, RPL27A, ITGA3, TTLL11, OXNAD1, TBC1D31, MEAF6, MRPL23, SLC7A2, ELOA, TMEM120B, GGT7, NFIC, COQ9, LONP2, RPL18A, YY1AP1, AHCYL2, NUCLEOLIN, WWP1, HACD3, TEAD4, SLC22A3, MYLK4, ANKMY1, FGF6, NRG2, ANKH, PFKFB3, MGST3, FAR2, ASB5, TNNT1, ZFP2, SLC49A4, NEK10, MSRB1, CCDC62, TCAP, SORT1, HECTD4, LSMEM1, KLHL38, MYH2, RPAP1, SPOCK1, PPDPFL, CNNM3, CRLF3, SNED1, APIP, LRRC39, EXOC4, TULP4, SLC38A4, BICC1, DPP6, THRB, RPL22, ZNF516, SEMA6C, ATP8A1, PRSS23, RPS6KA2, LRRC2, ACSL1, MT-ND5, ATRNL1, BSG, TMEM14B, ALMS1, LIMA1, CAPN7, SPCS2, RNF111, TPRG1, ZNF106, MDH1, MT-ND1, RBM20, GPATCH2, TLN2, KCNQ5, TNNC1, COX6A2, PEF1, TGFB2, KLHL29, PCNT, FGGY, INPP4A, ARPP21, SYPL2, RFX7, DGKB, MOB3B, VPS13C, PHKG1, ESRRB, TNS3, MDM2, GRB10, PDE8A, MLXIPL, TAS1R1, LRRC3B, SLC16A7, CDC37, GSTM2, NEB, PRKDC, SMARCD3, CATSPERT, LMOD1, ENPP4, CDIN1, AMY2B, SLC25A12, ASB14, MYRIP, ANKRD2, PTPN14, RGMA, MAGI1, VCL, EPRS1, RPS11, RPS15, DEGS1, ARHGAP18, ZNF273, RPL10, CKM, COLQ, NDUFB6, RPS23, DOCK5, SFMBT2, TLCD4, SUMF1, SREBF1, NAALADL2, ANGPT1, FBXO32, VDAC3, COL28A1, CARS2, CDK13, ENOX2, SCART1, RPS27A, MIPOL1, OSBPL7, USP6, KHSRP, DIPK1A, KCTD8, PAIP2B, KHDC4, AP2M1, MT-ND4, CLIC5, MYH3, DDX39B, TMEM182, CRAT, WWOX, INPP5B, ATP2B2, RCAN2, CTSC, GRAMD1A, PCDH9, ZIC1, GLRX, BMERB1, NOS1, ANGPTL1, TCEA3, BACH2, SUGCT, RC3H1, AMPD3, AMOTL1, TMEM266, PBX1, CSPP1, SPTB, UGT3A1, KLHL10, TGFBR2, PTPN3, RAP2C, PKM, GSAP, SLC47A1, TMEM233, NTAN1, HBA2, MTHFD2L, ADA2, YLPM1, TBX15, TNNC2, GPR157, PTS, LRRFIP1, XRRA1, TEAD1, MT-CO2, MDM4, MAST2, TCF4, ABHD2, AGPAT3, CDK14, SBK1, TERF2IP, GAS2, SACK1B, EHBP1L1, CHURC1, SLC71A2, RAD23A, GSE1, FYB2, LDHA, PLCL1, B2M, PDK4, ZNF608, NT5C3A, MYBPC1, WSB1, GPI, ROS1, TNNI3K, ZNF207, MAP2K5, EEF1G, MYOT, AKIRIN2, ZNF595, LYSMD4, WIPF3, TMEM178B, CCDC171, PCBD2, STEAP1B, SCP2, PRADC1, C15orf40, EDF1, SLC16A1, DEPTOR, GPC4, SSPN, ZNF552, FLNC, ALAS1, UCK2, GRIK2, TTN, GLIS3, TTC3, FEZ2, MAU2, ABI3BP, SMYD3, MCEE, MACROH2A1, SMTNL2, SPECC1L, CHCHD3, NFYC, PXDNL, FAM168A, ZNF433, RPL9, RPS6, HOXC4, LDAF1, PCMTD1, UNC13B, GHR, COL4A3, RPS5, TDRD3, SLC36A2, TOGARAM2, CAMKMT, TMTC1, EMC1, KAZN, ARHGEF7, SPIRE1, RALGAPA2, NDFIP1, ZMYND8, SORCS1, MT-CO1, IL12RB2, ANO6, PBX3, BSDC1, ROBO1, FRY, CHST15, LAMA2, MYL12A, PRKAG3, RBM4B, RPS18, IRF2BP2, NINJ2, AMPD1, NPSR1, LMBR1, EFCAB13, SEMA6D, OSBPL8, WRN, MTSS1, KCND3, ARHGAP28, BLCAP, TRIM7, PTPRG, MYL2, MICAL2, WDPCP, CALM2, YAF2, MAGED1, PROCR, POLE2, MT-ATP6, PRKD1, ALDH1L1, FARP1, RPL13, EFCAB7, GREM2, DYNC1I2, PRKG1, RPL29, EYA4, TET1, MAOB, PIK3CB, KCNN2, PCSK5, RPL37A, TMEM164, ZEB1, STAG3, ULK1, SLC4A7, OCRL, RPL21, DNAAF9, BRD10, STRIP2, SLC35F1, DAPK2, RNF150, FAM186A, PTEN, HBB, ZNF248, ANXA2, PFKFB1, BTG2, EEPD1, SMURF1, HSPB7, NPEPPS, VPS8, CCPG1, ENDOD1, EIF2D, METTL17, MLIP, SREBF2, PPIE, SRPK2, TNNI1, ABCA10, PPP3CC, NNT, C5orf22, DNAJB1, DLG2, MAN2A1, LUC7L2, HECTD2, PPP1CB, COX20, TIMM44, RNPC3, SMAD5, EXOSC10, JMJD1C, JAZF1, ZNF680, FAT4, SIK2, PHKA1, RALGPS1, HYAL4, OGDH, LAPTM4B, NEDD4L, KREMEN1, MACROD2, SLCO5A1, PLA2G4C, CAMK2D, ITIH6, RSPO3, ISCA1, USP9Y, MYO5A, POPDC2, ZC3H6, ARMCX4, POLB, BCS1L, USP54, SKIC8, EGLN1, HAGH, GPD2, CALD1, NFIB, MLF1, DBF4B, MRPL19, TRIM56, FGD4, PALMD, EXOC3, ACOT11, DSTN, PDLIM3, FOXP1, JPH1, NGDN, COA1, XPC, AIG1, ACSS3, PPP1R3B, DPYD, GBX1, N4BP2L1, PFDN5, SON, SNX2, SLC25A21, MET, CELF2, CASC3, NCALD, CTNNBIP1, CMYA5, ACADSB, GOLGA8A, PSMC6, ABHD3, RPL35, DAP3, LRRC9, EIF2B3, HOOK2, RBM12, AHI1, TP63, ATF1, GNPTAB, RIF1, PANK1, WNT9A, ATP5ME, NRP1, CFAP61, AREL1, KCNS3, CHKA, PRKAA2, ATP2A1, EIF4G3, CDC42BPA, ANXA4, TBC1D1, ACADM, MBP, ATP1B4, PER3, ETV6, CALU, RNLS, CD38, TMEM38A, SH3BGR, PRRX1, MPZL1, GRPEL1, MAMDC2, RHOBTB1, CREB5, PATL1, CRIM1, SEPTIN1, AGL, KLF12, TPI1, LDLRAD4, AFAP1L1, ABLIM2, TMLHE, CIZ1, TTLL3, SMU1, FKBP5, KALRN, CSAD, DOK5, TNNI2, ANKRD16, LCLAT1, ITFG2, B3GALT5, ST3GAL1, FLRT2, DNAJC1, AHNAK, DDAH1, PRICKLE1, RHOBTB3, ARHGEF6, PPARGC1A, RUNX1, ZBTB7C, KAT6B, FREM2, VEGFA, APOBEC2, SDK1, RPS14, ARG2, ZNF827, E2F8, THSD4, ARHGAP6, PLIN5, KHDRBS2, OPTN, GANC, KNOP1, GUCA1B, MAP2K6, PDGFC, DOCK4, LMCD1, QKI, SLC12A2, NPHP1, GPD1L, PLXDC2, OTOGL, ANO5, LRP4, ACYP2, SLC16A11, MSH4, VGLL2, RPL7A, NIBAN1, TLE1, PDXDC1, ESRRG, MROH7, BCL6, TPK1, N4BP2L2, WNK2, IL6R, XPO5, ZNF91, MED21, KLHL24, ANKRD1, FBXL4, CTDNEP1, MYL6B, COX18, LEPROTL1, TPM1, SLC7A6, EYA2, SLIT2, SLC7A6OS, SMIM12, HADHB, AHCYL1, EIF4E2, MEF2C, PARM1, XPO4, CEP85L, VSIG10, BCKDHB, CUL4A, ARHGAP26, SLC25A36, DRC8, ATG14, ADIPOR2, GOT1, RPL32, TBC1D4, GPLD1, SPG7, TM2D3, DICER1, TRIM13, SH3RF2, SORBS1, ST6GAL1, VPS36, RPL41, NME3, MYOM1, FSD2, ADAMTS17, IDI2, YTHDC2, DPF3, SGPP1, INPP4B, SOS2, MYLK2, ACSS2, STRADA, MDFIC, GOLGA8B, DDX3Y, VWA8, CADM2, HCN1, RYR3, MEGF10, SLC25A34, FAM13C, TRIOBP, BMP8A, ASXL2, PSTPIP2, ANKRD11, DUSP1, FILIP1L, FBXL17, PAM, PDE11A, GFM1, CLIP4, CTNS, PRR16, RTCB, ZNF385D, MT-CO3, NKAIN2, ICA1L, RETREG1, BNC2, UGP2, ENOX1, SPIDR, EVI5, ORC5, TUT4, CPED1, NRG4, OGFOD1, MUC20, RFC3, ZNF644, IL3RA, SPATS2L, MED28, VGLL4, ATP1A4, TLE4, ACTA1, IL1RAPL1, NMNAT1, SYNJ2, PRKCH, FBXO40, TAF13, TPM3, CCDC91, CERS6, APOD, PTP4A3, IQGAP1, DECR1, ADAMTS19, TTLL7, BTD, DNHD1, FOXO3, HSPD1, L3MBTL4, ZDHHC14, MED13, SMG1, ANK3, RPL13A, AGBL3, MAP3K15, HIVEP3, ABCC4, LPIN1, NMRK2, COQ8A, TSPAN5, ACTB, CA3, HS6ST2, KDM5D, MT-ND3, EGFR, PIWIL2, ZBTB16, ABCC5, PHTF2, CEBPG, CRTC3, TFDP2, PHIP, TXNIP, ZNF638, IRS1, USP53, ABCA5, CCDC192, HECTD1, MNAT1, FAM120A, RPL38, CMC1, OSBPL9, GAREM1, GALNTL6, CKMT2, PRKCQ, ZNF398, ATP2A2, ME1, ANLN, ASB9, FOXO1, ATOSA, MYOM3, OARD1, PSMD11, USP24, ZBTB20, CSE1L, MAP3K14, SLC44A5, PERM1, FBXW7, RASGRP3, FAM110B, STRN, CHPT1, TRMU, FBP2, ANXA5, ELL2, PDZD2, PNISR, ZNF521, RASSF3, ATCAY, CALM1, KCNC4, MAGI2, CLIP1, ARF4, PTPDC1, DES, RPS16, BEST3, STX16, KIAA1217, SEMA3C, CLMN, PLPP3, SH3RF3, DNAJC4, SLC16A10, MLYCD, PLCE1, NCOA1, APPL1, TNNT3, ARHGEF12, MT-CYB, ZFYVE9, RNF180, EPHB1, FAM184B, C10orf71, C1orf21, COL5A2, CEP170, IMMP2L, SPTBN1, GLG1, SLN, RPL12, TPM2, CFLAR, STRIT1, ASCC2, RASA4B, ARL15, MYO10, LIMCH1, NWD1, CEP128, ANKS1B, PLPP1, RBMS1, GART, XIRP1, FHOD3, SLC38A1, SESN1, SLC22A31, COL4A5, GAPDH, SERHL2, ABHD1, EGF, MB, MACF1, TMEM143, ZNF331, FNIP1, PRELID2, LRRC66, SYNPO2, RBFOX2, DNAJB11, PRDX3, CYFIP2, NME9, CAPZA2, MAP3K7CL, ACTN3, SGCG, HDAC9, RPLP1, NDUFS1, SIMC1, SFXN4, CMSS1, PTPRQ, LARS2, MYH9, MSS51, ANKRD9, SOX6, TMEM108, CHSY3, MPG, ZNF423, ZNF254, ADSS1, PDE7B, MYL3, KANTR, MYL11, BHLHE40, STK33, PDE5A, PTPRK, ETS2, INTS14, MEI4, KIAA1671, CEP112, RPS13, KLKB1, RPS24, TNS1, RPL6, PLN, TMEM131L, BCAS2, GOLGA4, UNC13C, MPHOSPH8, HMGN3, ECM2
